Paper: PMC3026581
Source: Rummagene, which extracts columns of genes from supplementary tables. Genes are given as human symbols even where the study used another organism, and not in the table's order.

Column: fnhum-04-00238.nxml--Unnamed_0
Caption: classification. Voxels with the highest relevance were then selected for the actual classification. Table **A3**  Number of voxels used and successful voxels per ROIIOGFGSTSINSIFGOFCAMGCGCTR2CTR3OP
Genes (6): AMELX, CTSG, IFNG, INS, SLC31A2, STS
